Paper: PMC3658267 (part 1 of 2)
Source: Rummagene, which extracts columns of genes from supplementary tables. Genes are given as human symbols even where the study used another organism, and not in the table's order.

Column: msb201312-s5.xls-comKSI-Kinase; msb201312-s3.xls-refKSI-kinase
Caption: Supplementary Table S6List of comKSR
Genes (253): MAPK13, GSK3B, FRK, RIPK2, MAPK14, LATS1, MAP2K1, MAST2, MAPK11, SIK1, AURKB, CAMK2B, MAP4K2, RPS6KA2, EIF2AK2, CLK4, STK16, CAMK2D, STYK1, FASTK, HCK, GRK2, MAP2K4, DYRK3, HASPIN, CDKL5, BTK, RPS6KL1, SGK3, CDK5, PINK1, GRK6, DMPK, PKN3, RIOK1, MKNK2, SNRK, MAP3K19, CSNK1D, SGK2, STK4, ZAP70, STK24, NEK9, CLK3, PIM2, PRKCD, PIK3R4, ABL2, PBK, CAMK2A, YES1, TRIB2, PDPK1, TTK, FGFR4, TYRO3, HIPK1, PRKCA, NPR2, EEF2K, MAPK10, PRKCB, BMPR1A, ACVR1, CDK9, STK38, TSSK2, PDIK1L, DCLK2, PRKCI, NTRK3, MAP3K13, SRPK1, PNCK, NEK4, CAMK4, CAMK1D, PRKG1, FYN, CLK2, STK26, CSNK1A1, BMX, MAPK3, CAMKK1, FGFR1, RET, MAPK6, PTK2, ACVR2A, MAPK9, FGR, LCK, NRBP2, NLK, NEK10, STK17A, ILK, MAP3K7, IRAK3, CSNK1E, MAPK1, CDK4, IGF1R, MAK, TYK2, RAF1, STK33, PRKAA2, RPS6KA4, TESK2, DYRK1B, OXSR1, PRKACB, RPS6KA1, CLK1, CDKL3, PTK6, CDK7, DYRK2, MAPK7, PIK3C3, MARK3, MAP2K6, IKBKB, STK40, NEK7, SRPK2, AAK1, MYO3A, BMP2K, NEK3, SCYL3, KIT, LIMK2, ITK, CILK1, PIM1, CSNK2A2, NEK8, TNK2, ULK3, CHEK2, MAP2K3, CDK18, PRKCZ, ACVR1B, CDK1, GSK3A, EPHB3, NEK2, CDK6, PAK1, PDGFRB, PRKX, STK3, MKNK1, NRBP1, SCYL1, MAP3K8, DDR1, TNNI3K, MAST1, PDK3, TBK1, FGFR2, VRK1, SYK, MAP2K2, UHMK1, WEE1, CSNK1A1L, DYRK4, PRKCH, CDK3, MET, HIPK4, PTK2B, PXK, NUAK1, NEK6, MAP2K7, STK36, MYLK, KSR2, PRKAA1, MAPK8, AKT3, EPHB1, SCYL2, MAP4K5, MAPKAPK3, DCLK1, MAPK15, CDK16, PRKACA, CSNK1G3, EPHA3, RPS6KA6, EIF2AK1, VRK3, BMPR1B, RPS6KA5, PKN1, RIPK3, DDR2, WNK1, CDK15, CSK, AXL, NEK11, CSNK2A1, BMPR2, MAP3K14, MAP3K11, NIM1K, AKT1, STK11, CSNK1G1, MYLK2, STK38L, SGK1, IRAK1, BLK, TRIB3, PAK4, MATK, RSKR, STK25, CSNK1G2, PLK1, RPS6KB1, LYN, RPS6KA3, MARK2, PRP4K, CAMK2G, TGFBR2, MAPK12, MAPKAPK5, GRK5, CAMKK2, PAK6, MOS, PRKCQ, ARAF, ACVR2B, BUB1, PLK3, RPS6KB2, JAK2, AURKC

Column: msb201312-s5.xls-comKSI-Substrate
Caption: Supplementary Table S6List of comKSR
Genes (1109): PITPNA, PRDM10, PLEKHA4, RAP1GAP, SPIB, EIF4H, ASAP2, FBL, UBTD2, ACO1, SNIP1, TRIM21, PHAX, CBFA2T3, ACTL6B, AGGF1, ARHGAP20, CAMK2A, ITGB2, CXXC1, XRCC5, RAN, RAB14, RBM38, NUAK1, FCGR2A, PARK7, TPT1, EIF4ENIF1, BTK, ATN1, ESPL1, SCP2, NCAPG, EDF1, FPR1, SMUG1, YWHAZ, AKAP10, SMARCE1, CSRP3, DDIT3, CSNK2A1, ZAP70, ZCRB1, SQSTM1, TRPV4, MAP3K7CL, ORC1, MAPK10, MYEF2, CRY1, LIMA1, DAPP1, SSBP4, HIRIP3, SNRPB, KCNJ4, MYLK, MAP4K1, PLD2, ADAM15, TIMM23, HNRNPD, SMAD7, PER2, RET, STK38L, HLCS, ARID3A, HDAC3, CD79B, LASP1, WEE1, EEF2K, NEUROD4, LIMK2, SIGLEC10, MAPKAPK2, SOX9, PIR, APLP2, LIFR, SPAG7, CC2D1A, ZNF397, PPP2R5A, PIP4K2A, GABPA, AIRE, KDM4C, QKI, EPOR, PLCG2, ZCCHC8, FGR, LCK, NUP107, IL2RB, STAT3, PSMC3, ZMAT2, SREBF1, CNOT6, MAPK3, PFDN5, ZNF385A, MARK4, DNMT3A, CASP6, SNCA, VAMP3, ASCC1, STUB1, NEUROD1, TACSTD2, TRIM16, MAPT, LEF1, EXOSC3, RAD51, KCNIP1, FGF2, TRIM28, RACGAP1, LARP6, TEAD1, HES1, AKT3, PDC, JAK2, CAMK1D, OPTN, HDAC2, POLD4, RPS20, R3HDM2, PPP2CA, OTUD7B, PTPRA, NUDT4, SHC3, GTF2IRD2, MAPK14, THRB, AVEN, SSBP3, CHEK2, PLAU, EIF4A2, ZNF32, DLG1, MORF4L1, TDP2, EZH1, NELFA, TGFB1I1, MAP3K5, PAK6, SFN, UBTF, GMFB, PPP2R1A, CDC34, MYF6, AK2, HDAC8, POLR1C, SMAD1, APP, ITGB4, CSNK2A2, PDCD5, KCNIP3, SH3GL1, IRS1, MDM2, STK16, CDKN1A, UPK3A, RBBP5, MAP2K7, FAAP24, ACTN1, HNRNPC, RUFY1, ZMYM3, CD247, TXN, RPS3, UTP18, IL6ST, CASP3, ZCCHC10, ORC4, BMX, PRNP, ZNF597, SOX10, CLASRP, ASAP3, CAMKK1, PPP1R14D, NOC2L, ZIM2, HSFY1, MAPK8IP1, BAX, TAF5L, CTNNB1, PRH1, GAPDH, XPA, BRD2, STAT5B, MAPK12, BCAR1, ONECUT1, GRIA1, BCL3, SRSF2, LTB4R, ZC3H7A, GRB10, DPYSL2, SMAD6, PPP1R14B, SNRK, DUT, ITCH, GAS7, BRCA2, PNMA1, AFDN, TUBB3, CD28, DGKD, BRCA1, CD33, PRKACA, RUVBL1, RAPGEF1, ADD2, FLT1, ZNF606, OXSR1, RBM12, TRIM36, EIF6, GIT2, HNF4A, C1R, CUEDC2, CA5B, AHR, HSPA8, KHDRBS2, YWHAB, EEF1D, DDX20, RPA2, RBM27, ADAM17, ZNF765, SRSF4, POGZ, SHC1, ZNF496, ZNF784, TSN, ZNF346, CHGB, SUPT5H, MEOX1, WDR45B, VIM, SMARCC2, CCNB1, ZBTB4, JDP2, CBL, FRK, ZDHHC11, RAB5C, PPP1R14C, ARRDC4, TLE1, MARK1, PITPNM1, HRH1, RFC5, ATXN3, TRIM26, CSRP1, COPS6, FOXN3, SYK, PTGIR, PIN1, CCNQ, RRAGC, ACACA, EXOSC5, PDLIM5, MAPKAP1, CD5, MAP3K14, SETDB1, FAF1, ADCY3, NFKB2, ZNF221, CCDC40, SRSF10, STIP1, MLF2, SNRNP70, ID4, NCOA1, RNASEH2C, MEN1, MCM5, NIPBL, EIF4A3, SIVA1, MDM4, HSP90AA1, RUNX1T1, ABI2, RPA4, PRKD2, EGFR, CFL2, PPP1R3A, NUP133, FLNA, TRPV6, HSPB1, PLG, RCHY1, TRNAU1AP, PQBP1, CDC37, EPHA3, LCP2, TCEAL6, SLX4, IER3, ARAP1, SSB, EZR, SND1, SPN, FBP1, MAPKAPK5, HSF1, XIAP, MED1, RARA, WWTR1, PBX2, ELL3, TFPI, TWIST1, PGM1, DYRK1B, GRK5, MAGED1, POU2F1, TIPIN, PEA15, APC, IFNAR1, MBP, NRBP1, PIK3C3, ATF6, ERAL1, SNAI1, PLCB3, NFKB1, CD226, NR0B2, CENPA, METTL3, GPX1, PRKCB, EIF2S1, FOXO3, FARS2, PHLDA2, DNM2, RGS14, GEMIN7, LIG1, CILK1, ARHGDIA, GPBP1, STC2, HBP1, FUBP1, BPNT1, NFATC3, YWHAH, ABCA1, SNRPE, HNRNPH3, CD44, DOK1, ZNF277, UBE2V2, RGS7, SLC4A1, E2F1, DDX19B, POLR2A, VDAC1, MAP2K2, UBL4B, OLIG3, NUAK2, TP53, TFRC, SMPX, IFI27, C5AR1, CYTH2, MEF2C, CRK, NPM1, SMAD3, SH3BP2, NLK, ANXA2, ETV1, KLHL25, CEBPB, RPLP2, UBE2R2, LYPLAL1, VAV2, NDC80, GNAZ, PRIM2, IRAK1, PLAGL2, CAV1, SLC4A1AP, PPARGC1A, PTPN11, STAT1, BARX1, ANAPC4, HDLBP, RBM19, ARFGAP2, SYN1, PSEN2, BRSK2, TSC22D4, MIS18BP1, ID1, ZW10, GTF2B, MAGEA9, MTOR, SRA1, BCL2, GEM, WNK1, IFI16, WT1, BCL2L11, LGALS3, PCM1, HSP90AB1, TRIP10, PKM, DUSP16, NCOA4, MTA1, ANKS1A, PIM1, ZNF692, PKD2, UBE2L3, TRIM29, PRKCQ, ACAP2, LZTFL1, NFATC1, ARHGEF2, HSD17B10, BFAR, PDK2, SMAD2, HIF1A, PRKCA, ETF1, CDC25B, NINL, UBE2A, PCBD1, CAPN2, ESR1, SOD1, CDK9, FCGR2C, GMEB1, RUVBL2, HNRNPK, RPS10, CIAO1, GCNA, DGCR8, NCBP2, RAB5B, SNF8, ZNF414, RIPK3, ZNF485, MARCKS, PGR, ECSIT, VHL, ZNF502, SYNJ2, EP300, PTPN12, MAGEA6, CAMK1, STARD3, LUC7L2, ZNF223, SLC9A1, DNAJB2, CALD1, MELK, MTCP1, ICAM3, ACVR2B, SOCS3, BCL2L1, NMI, PLCB1, CEBPA, RAD23B, PRMT1, ZNF746, ZFP36, HNRNPUL1, CTLA4, ESR2, SMAD4, PLEK, ENO1, EVX1, NOL7, RACK1, TRIP4, KIF2C, RNF14, EIF5, NDUFB4, SMARCA4, UBE2B, IGF2R, VPS39, TEC, PAK1, ARIH2, SMYD2, DDX6, MDFI, CREB1, PRPF8, VCL, RNPS1, HNF1A, MCM7, SSX2, PRKG1, ATF4, TAL1, CSDE1, PTEN, DES, ZRANB2, GNA12, CSAG2, SH2B1, LARP1, PER3, AKT1, CSK, GYS1, GSN, STMN1, KDM5D, KCND2, CD99L2, MAPK8, STK39, MAP4K2, PINX1, WAS, RASGRP3, PDCD2, ELK1, SMARCAD1, PRKAG3, ERF, SREBF2, MISP, MAP4K5, MARK2, MITF, DBNL, PRMT8, PPP1R8, JADE1, TAGLN2, XPO1, KHDRBS1, PRKACB, NUP35, ZCCHC2, DAXX, HMG20B, CDCA7L, MSANTD2, HADHB, KCNC4, LAS1L, VDR, SIK2, CITED1, ZNF81, DUSP1, POLDIP3, OAS1, PTPN6, HSPA1L, NUCLEOLIN, MAX, CBX1, SKAP1, YWHAE, SUFU, IL10RA, XRCC4, MATR3, INSR, ETV6, ADRB2, TOP2A, MAPK9, RSBN1, SAFB2, GRK2, CAD, SGK1, GTF3C3, MLX, TOX, URI1, ZNF213, PKNOX1, BDKRB2, SNTA1, PPP1R14A, BMI1, FOXO4, E2F3, RGS19, ANAPC1, PAXBP1, NANOS1, SUMO3, TCF4, ETS1, ARHGDIB, MCM2, PSMC2, MYOD1, SP1, DDX39A, MAPK7, APBB1, PLCG1, SH2B3, GAB1, PAGE4, KRT8, PYCR1, DPYSL3, PRMT6, PRKAR1A, FOSL1, IRF5, BNC1, F5, ATF2, ZNF184, PTK2B, LDOC1, EYA2, DDX4, PPP2R5D, NFKBIB, CCNE1, CDK6, VAV1, NIFK, ALK, FHL1, MAGEA2B, PLCD4, ZNF319, RPS6KB2, PDGFRB, SRXN1, CDC25A, CAT, KCNIP2, U2AF1, ZHX1, NFATC4, NACC2, DCLRE1B, TBX20, UBE2I, CHAF1B, ZNF655, HDAC7, GTF2E1, HNRNPA1, SREK1, SF3B1, PHB2, MUC1, CLIC1, FIP1L1, PSPC1, NELFB, FBXO3, PXN, ZYX, CASP8, RXRA, MBNL1, GATA3, CARHSP1, PNCK, TERF1, ZBTB44, RXRG, MAP3K8, MEF2A, BCR, NDUFA13, CDC27, SNUPN, PRKD1, MCL1, HDAC1, THOC5, JUN, NMRAL1, BAD, NCALD, GPBP1L1, FYN, CPSF3, S100A11, INCENP, RAP1A, SMARCB1, SRSF1, PGAM1, GDI2, TUFM, TRPC3, STON1, PTPN1, DUSP3, ZNF280D, CEP43, G3BP1, MFN1, PEBP1, ID2, SF1, SYN3, PITX1, ARRB2, NEK6, FCGR2B, NASP, PPARG, CSDC2, GFAP, DDX25, PMF1, TBC1D10B, PSMA8, LIMK1, BIK, CDC25C, CDK2AP1, EXOSC7, CDKL3, POP7, SF3B4, HSPA2, LYN, NUP62, TSNAX, TUT4, NEK3, PER1, MAP2K5, RBFOX2, KIT, SART3, DAPK2, DAZAP1, ZNF519, TULP3, PDPK1, PTGES3, PRKN, DTX1, NEK7, CFTR, LRRFIP1, SFMBT1, FAM110A, PSMA6, PSMA7, EIF4B, NCF4, EIF2AK2, TERF2IP, BLNK, HMGN3, ZEB2, TNF, ATP5MF, LSR, POU6F1, ANXA1, MARK3, FOXF1, TSC22D3, ZNF248, SYNCRIP, ANXA11, ZIC4, MTF2, MRPL18, MYCN, NCF1, EPHB3, FOXN2, RPS6KA2, STAT6, FAM110D, H3-3A, TIA1, SMC3, PTPRC, CSTF2T, CD19, ATF7, POLK, HMGN1, BRAF, NCOA2, CDK16, CCR2, H3C1, LUZP1, PPARA, DDB1, CDCA5, DAPK1, VTN, WIPF1, FOXL2, TFE3, TFAM, RPS6KA3, MAGEA12, CEP250, MYC, CSNK1G2, RBPMS, TRAT1, PPP2R5C, RGS16, NOC4L, CLK3, RNF4, SRSF6, CASP9, UBE2N, SUMO4, CDK2, CFL1, CTBP1, ZBTB16, PRKCD, TRIM14, ZNF565, GAB2, ZNF410, SUMO1, RBM17, IRF3, PRDX5, WWP1, TRIM24, RELA, NUDC, SNAP23, PPP1R13L, ZNF471, NABP1, CASR, BRSK1, GHR, MSN, TTF2, ZNF396, RNH1, MC4R, ATP2A2, CDC23, POLR3D, UBB, EIF2B1, SPR, TSC2, TDRD1, ASCC3, PRDX1, NFKBIA, SRF, DAB2, GRHL1, ZNF160, IKBKG, RBL1, PPP1CC, GTF2I, ANAPC7, HSPB8, MBNL3, CRIP2, GADD45A, KAT5, DHX32, FABP4, TH, MKNK1, DUSP6, CCM2, ZBTB18, ZNF345, TBXA2R, PUM1, MED28, RGCC, MYRF, RMI1, NEIL2, TAB1, NXF3, MYH9, CHEK1, H2BC3, SMARCAL1, HCLS1, TAF10, EIF4E, TULP4, ADD1, NAA16, RPS6KA5, SPEG, MAP2, STAT5A, VPS72, PDE6G, POLR3K, MAPK1, TOB2, QDPR, CERK, KRT18, MAP2K1, BACE1, SP100, ITGB3, CLK1, ERCC3, SOS1, NRIP2, TRIP6, MIEF1, SOX2, FHL2, TBC1D22A, FOS, GPM6A, ZBED1, NACA, SSRP1, THRA, RELL2, UHMK1, PPP5C, RPS6, GRIN2B, CKM, HPCA, SLAMF1, MAP2K4, SMNDC1, SPTAN1, PPIE, PDS5A, IL16, ANXA6, LZTS1, RCC1, PKMYT1, CCND3, PRDM1, SUB1, KCNIP4, PCBP2, PSEN1, ITK, PDHA1, NMT1, MAZ, MAGEB6, NUSAP1, RRN3, FYB1, NDUFB2, TCF3, EBF4, GSK3B, EP400, NAP1L1, EIF2B5, RAF1, RBL2, FOXO1, PTBP1, RBBP9, ZNF671, DCP1A, PLA2G4A, RPS6KA4, MYB, THOC1, GPD1L, JUNB, NUDT3, PPP1R2, PRKAA1, RPA1, PPP2R1B, CD79A, NHERF1, MAPKAPK3, PLK1, ZSCAN18, YES1, HSFX1, BCL11A, MET, PCBP3, SRC, CDK4, OPRD1, YWHAQ, SRPK1, UBE2V1, PLN, XRCC1, TYROBP, XPR1, RNF7, ITPR1, MXD1, FEV, ZNF626, AXL, CDKN1B, SERBP1, SET, CTTN, BIRC5, ANKRD1

Column: msb201312-s3.xls-refKSI-substrate
Caption: Supplementary Table S3List of refKSR
Genes (713): BCL11A, TOB2, RBM17, HNRNPUL1, AK2, MAPKAPK3, PSMC3, PINX1, ZW10, PBX2, GAS7, CDK6, MEF2C, CSDE1, TSC22D4, PSMA6, MCM7, EYA2, ZCCHC10, TSC22D3, URI1, PIR, PKNOX1, QKI, CDCA7L, LYPLAL1, MAPK7, PLAGL2, NXF3, LZTS1, XPO1, SNRPE, MAPK12, HDLBP, RPS6KA2, CHAF1B, DTX1, ETV1, MAP3K7CL, PPP2R5D, DHX32, ZNF160, ZNF248, NEUROD1, FGR, HCLS1, TCF4, PDPK1, JADE1, PSMC2, MAGEA2B, TCEAL6, AIRE, NMI, RSBN1, SND1, ATXN3, POLR1C, EIF4H, FLT1, NANOS1, TULP3, MLX, NUDT4, MAGEA9, TAGLN2, FAM110D, LRRFIP1, MTCP1, E2F1, SNF8, NRBP1, PUM1, PNMA1, DDX4, SMNDC1, RMI1, FHL2, NCAPG, SETDB1, SRA1, KHDRBS2, MAPK1, CITED1, CSDC2, TNF, HNRNPH3, NEK6, LSR, ZMAT2, NFKBIA, DDX39A, NLK, GPD1L, NELFA, VPS39, ZNF471, ID4, UHMK1, VHL, ASCC3, DNMT3A, ZDHHC11, MAP3K8, ZBTB18, DAZAP1, NOC2L, RNPS1, NPM1, ECSIT, PCBP3, HIRIP3, ZNF223, RNF14, KAT5, ZNF396, STAT6, MTF2, GRK2, S100A11, TRIP6, XRCC4, PNCK, ZNF414, WWP1, ELL3, SNRPB, PPP2R5A, TBC1D10B, ETS1, CDK2AP1, MDFI, PRDX1, PRMT1, OAS1, SCP2, STK16, BAX, GSN, RAP1A, XPR1, SREK1, ANXA11, EXOSC3, HIF1A, MCM5, NUP107, TRIM26, PKM, PLG, PPP1R8, POLD4, ZHX1, RAB5B, R3HDM2, KDM5D, TP53, BRD2, PHLDA2, PFDN5, SSX2, PRDM1, LUZP1, PDC, CRK, ZNF765, MAP4K2, RUNX1T1, SMARCE1, ORC4, RUVBL1, ACVR2B, GRK5, TRIP10, NCALD, RPA2, NDUFB2, ZNF280D, ID1, PRIM2, ASAP3, FIP1L1, SMAD7, NUP133, PRMT8, CEP250, LZTFL1, GAPDH, FOXN2, SF3B4, UBE2I, EIF4B, DCLRE1B, PLEKHA4, CXXC1, MRPL18, TULP4, ZNF784, ZNF606, FOXF1, BMI1, CAMK2A, RELA, ZNF565, FRK, VDR, ZNF319, RBM38, RBFOX2, PIM1, OTUD7B, SMAD6, CUEDC2, DDX20, SMARCAD1, KCNIP1, PLK1, RPA1, EIF4A2, ARID3A, ARHGAP20, MAPK8, PPP2R1B, DGCR8, ZNF597, GPBP1L1, YWHAE, TTF2, CNOT6, TRIP4, TSNAX, ASCC1, TRIM28, SF3B1, UBTD2, MYOD1, TOX, RNASEH2C, WT1, SPAG7, MEF2A, TGFB1I1, MFN1, LUC7L2, CBL, CDK2, PER3, MAGEB6, CBX1, SLC4A1AP, ZNF345, TFAM, ARIH2, EXOSC7, FAAP24, BNC1, PRKAA1, FAM110A, G3BP1, CDCA5, ONECUT1, HDAC8, PHB2, TBC1D22A, SRSF4, ASAP2, TRIM16, NDUFB4, RBM27, HES1, ARFGAP2, GADD45A, PIK3C3, POLR3K, SMARCB1, CAMK1D, EPHB3, XPA, FBP1, SOD1, SMAD2, RBM12, CKM, HDAC3, COPS6, PRPF8, NUP35, EIF2S1, BRSK2, MYRF, ZNF502, CARHSP1, MED28, PRMT6, ZNF32, FOXN3, PITX1, ETF1, RUVBL2, HADHB, MAP2K7, SNUPN, MAGEA6, TRIM14, EIF4A3, DNM2, YWHAZ, MORF4L1, SUMO1, PPIE, PCM1, PRKACB, SQSTM1, ZIC4, JAK2, SRF, AXL, SNCA, PQBP1, CAMKK1, ZNF626, ZAP70, GTF2I, PRKD2, ARHGDIB, CDC25A, UBE2N, DAXX, PPARA, SYK, RRAGC, FEV, PDLIM5, AFDN, TRIM29, NOL7, CHEK1, KCNIP3, PMF1, SMC3, ZBED1, SRPK1, ZNF81, FABP4, MEN1, VAMP3, ZCRB1, SUB1, DDB1, TRIM24, ZNF221, CREB1, DUT, BPNT1, UBE2L3, BAD, PTBP1, UBB, CSK, CD99L2, NFATC4, TDP2, MAPKAP1, SMAD4, EP400, PAXBP1, RXRG, TAF10, RBBP5, TRIM21, POU6F1, HSPA2, PRKAR1A, ZNF655, PTK2B, PGM1, RGCC, AGGF1, RPS10, ZCCHC8, RET, ARRDC4, NACC2, XRCC5, GIT2, EIF4ENIF1, TAF5L, ZC3H7A, LAS1L, UBE2B, PARK7, SRXN1, ZNF746, MSN, RBBP9, RIPK3, VDAC1, MAGEA12, RAD51, ZCCHC2, UBE2A, MATR3, TIPIN, ACAP2, MYEF2, POLR3D, TRNAU1AP, CBFA2T3, ANXA2, TUT4, SRSF1, RPA4, SNIP1, HMGN1, PRKCD, EIF2B1, KHDRBS1, EZH1, CSNK1G2, CLASRP, PCBD1, PDS5A, PSPC1, CSNK2A2, NAP1L1, CPSF3, SF1, SP100, NIPBL, DDX25, MBNL1, ARAP1, MIEF1, SPEG, ELK1, ZSCAN18, NR0B2, WDR45B, HSFX1, UBE2V1, ZFP36, RAD23B, MYF6, UPK3A, PRKCB, ERF, CRY1, SSBP3, ZRANB2, SRSF2, CDKL3, POGZ, IFI27, LIG1, SET, ZNF671, MTA1, RFC5, UTP18, CLK3, NABP1, GTF2E1, ABI2, DYRK1B, TWIST1, PDK2, ZNF277, PAGE4, KCNIP2, SAFB2, WWTR1, CDK9, IRF3, HMG20B, TFE3, STON1, GTF2IRD2, SNRNP70, SMPX, ZBTB4, PRKACA, RAN, MITF, TUFM, ZMYM3, PHAX, FBXO3, LARP6, NFATC3, RNH1, ZYX, MCM2, IRAK1, HLCS, DOK1, SSBP4, NCOA2, MDM4, FUBP1, SFMBT1, KCNIP4, RCC1, TERF2IP, PPP2R5C, PRDX5, SART3, MSANTD2, SMARCC2, RPS20, NDUFA13, UBE2V2, MAX, IRF5, ERAL1, OLIG3, PYCR1, RCHY1, PPP1R13L, TIMM23, DNAJB2, AKT3, MXD1, SUMO3, CTTN, EBF4, HDAC7, KLHL25, TERF1, BRCA1, KDM4C, METTL3, FOSL1, RBM19, GABPA, RBPMS, PRDM10, HSPA8, CCNQ, CCDC40, ZNF184, ZNF485, SMUG1, HSPB1, ZNF385A, SUPT5H, ANKS1A, GATA3, CSRP3, SMAD3, PPP5C, EVX1, STAT5B, NUAK1, TDRD1, RGS14, NAA16, PRKAG3, ZNF213, THRA, PPP2CA, RNF4, ANXA6, POP7, E2F3, AVEN, CCM2, LIMA1, NCBP2, CLIC1, THOC1, TXN, APBB1, EEF1D, SERBP1, GDI2, BFAR, WNK1, ATF7, CLK1, SRSF10, ZNF519, CTBP1, NMRAL1, SKAP1, RXRA, CRIP2, GTF3C3, TIA1, BARX1, NUCLEOLIN, DDX19B, SUMO4, PDCD5, SMARCA4, EGFR, ID2, OPTN, GPBP1, RAB5C, SMARCAL1, LARP1, BCL3, PSMA7, HSD17B10, NUP62, ZEB2, PPP2R1A, HSFY1, CHGB, SLX4, EDF1, MBNL3, TRAT1, CIAO1, GEMIN7, TEAD1, FYN, STUB1, MLF2, DDX6, PLCD4, YWHAH, BMX, CAT, POLK, HSPA1L, ZIM2, NUDT3, NASP, ANKRD1, EIF2AK2, EPHA3, FARS2, SYNJ2, NEIL2, PRNP, MIS18BP1, EIF2B5, CDK16, SRSF6, CA5B, CSAG2, ZNF496, AKAP10, MDM2, TBX20, NEUROD4, UBL4B, TCF3, ZNF346, SOX2, SUFU, ZBTB44, SMYD2, HNRNPK, DCP1A, ENO1, CHEK2, MAGED1, ATP5MF, XRCC1, STARD3, GMEB1, SOX10, ACO1, PCBP2, HSF1, HPCA, MISP, ORC1, LDOC1, ZNF410, TSN, NRIP2, PDCD2, FBL, GRHL1, TRIM36, ATF2, NEK3, CSRP1, SHC3, STIP1, MAP4K5, CSTF2T, NCOA4, NOC4L, U2AF1, CC2D1A, CERK, EXOSC5, MEOX1, RELL2, RAB14, SOX9, ZBTB16, NELFB, PER1, DAPK2, ACTL6B, FHL1, PSMA8, GTF2B, CEP43, ZNF397, CFL2, GCNA, NUSAP1, GNA12, HMGN3, ZNF692, ATF6, ANXA1

Column: msb201312-s2.xls-rawKSI-kinase
Caption: Supplementary Table S2List of rawKSR
Genes (287): NEK6, PAK4, CDKL3, POMK, STK25, MAP2K3, CLK2, CAMK2G, AAK1, NUAK1, CDK7, ULK4, CAMKK2, BMX, AKT1, YES1, IRAK3, RPS6KB1, EPHB4, PIM3, WNK1, STK38, CDK19, PIK3R4, TRIB2, NTRK3, RPS6KB2, MAPKAPK3, SCYL1, CAMK4, GRK2, PRKACG, PRKCI, TESK2, MAP3K11, MAP2K4, MAPK8, RET, FGFR1, CSNK1G3, GRK6, FGFR2, AURKB, MAPK3, MAPK6, CDK5, CDK4, BMPR1B, CSNK2A1, PTK6, MAST2, MLKL, PINK1, GRK5, MET, RIPK2, EIF2AK1, PLK1, MAP4K2, CSNK2A2, TSSK1B, MAP4K5, CILK1, PAK1, SNRK, MAPK13, STK32B, VRK3, PLK2, HCK, CLK3, DYRK3, EIF2AK2, MAP2K2, PHKG2, PRP4K, SRPK2, MAPK9, AXL, COQ8A, TTBK2, CAMKK1, DDR2, MAPKAPK5, BMPR2, PIM2, EPHB1, TRIB3, CSNK1A1L, GSK3B, BLK, ARAF, MARK3, STK17A, NEK3, CDK13, CLK4, NPR2, CDK3, NEK10, MKNK1, PRKACB, NEK7, PNCK, RPS6KA4, STK4, FRK, NEK4, RAF1, CDK6, NRBP1, PKMYT1, TYK2, MARK2, HIPK4, PDK3, DYRK2, ACVR1B, PIM1, SGK1, BMP2K, BUB1, SGK3, MAP3K14, NEK11, PRKAA2, LYN, CDK18, MAP2K1, WEE1, KSR2, MAST1, ACVR2A, RPS6KL1, CDK10, TNK2, MAPK14, NIM1K, UHMK1, TBCK, CDK1, CSNK1E, PTK2B, LCK, STK24, MAP3K19, PRKX, CAMKV, NUAK2, DYRK1B, MKNK2, NEK2, GRK3, LIMK2, PKN3, EPHA3, PRKCZ, PDGFRB, MAPK11, PRKD2, CDK9, ACVR2B, MAP3K13, PDPK1, PRKAA1, TGFBR2, CSNK1A1, MAP2K7, IRAK1, CAMK2B, PIK3C3, FASTK, CAMK2A, CHEK2, SYK, PLK3, PRKCD, RPS6KA6, STK3, STK36, MOS, STK16, MAP3K7, HIPK1, NEK9, TSSK3, IGF1R, RPS6KA2, MAP2K5, RSKR, PRKCB, PRKACA, PTK2, CDK15, BTK, DMPK, CDK17, PRKCQ, STK31, RPS6KA1, STK11, STK33, PDK4, BMPR1A, MAPK1, VRK2, SCYL2, NLK, ACVR1, SCYL3, DDR1, SIK1, CAMK1D, NEK8, MAK, CDK14, STK38L, EEF2K, JAK2, DCLK1, RPS6KA5, NRBP2, MAPK10, DSTYK, PKN1, RIPK3, DYRK4, VRK1, FYN, FGR, PDIK1L, AURKC, TYRO3, ACVRL1, MYO3A, TNNI3K, GSK3A, LATS1, RPS6KA3, FGFR4, PBK, STK26, DCLK2, CSNK1G2, SIK2, ABL2, ITK, CDK16, PRKCH, MYLK2, ADCK1, MATK, IKBKB, SRPK1, MAP2K6, CSK, TTK, CSNK1G1, KIT, RIOK1, AKT3, SGK2, MYLK, CLK1, ZAP70, MAP3K8, PAK6, CSNK1D, OXSR1, HASPIN, ADCK5, EPHB3, TSSK2, PRKG1, MAPK7, STK32A, ILK, CAMK2D, STK40, CDKL5, MAPK12, TBK1, MAPK15, PRKCA, ULK3, PXK, STYK1
